Paper: PMC9459046
Gene lists read by software from the paper's tables and supplementary files (Rummagene). Names were converted to human gene symbols, whatever the organism studied; row order is not kept.

Column: Table_10.xlsx-C0376300-Gene
Caption: database to identify 1267 genes associated with severe dengue ( Supplementary Table S9 and **Table S10**)  Click here for additional data file
Genes (18): CLEC5A CMA1 HLA-A IFNA1 IFNA13 IL1B IL1R1 IL1RN MICB PLCB4 PLCE1 PLG RBFOX1 RP1 TNF TPSAB1 TPSB2 VEGFA

Column: Table_9.xlsx-C0019100-Gene
Caption: We screened the DisGeNET database to identify 1267 genes associated with severe dengue ( **Supplementary Table S9**)  Click here for additional data file
Genes (116): ACTG1 ALB BAK1 CBLIF CCL2 CCL4 CCL4L1 CCL4L2 CCL5 CD14 CD163 CD209 CD69 CFD CFH CLEC5A CMA1 CSF2 CTLA4 CXCL10 CXCL8 CXCR4 EPHB2 F2 F3 FCGR2A FCGR2B FCGR2C FCGR3A FCGR3B FLNB G6PD GATA3 GEM GPT HLA-A HLA-B HLA-C HLA-DPB1 HLA-DQB1 HLA-DRB1 HMGB1 HPSE ICAM1 IFIH1 IFNA1 IFNA13 IFNAR2 IFNG IL10 IL12B IL17A IL17F IL18 IL1B IL1RN IL22 IL33R IL4 IL6 IRF1 IVNS1ABP JAK1 KIR3DL1 LBP LMNA LTA MAPK1 MBL2 MICA MICB MIF MPZ MYD88 NLRP3 NR0B1 NXF1 OLFM4 OSBPL10 PF4 PITX3 PLCE1 PMP22 PRDX4 PTPN11 PTPN20 PTX3 RAF1 RBFOX1 RBM45 RIGI RP1 RXRA SEC14L2 SELE SENP8 SLC17A5 SOCS1 SOCS3 STAT2 TAP1 TAP2 TGFB1 THBD TIRAP TLR2 TLR3 TNF TPM4 TPSAB1 TPSB2 USO1 VCAM1 VDR VEGFA ZMPSTE24
